Paper: PMC2848842
Gene lists read by software from the paper's tables and supplementary files (Rummagene). Names were converted to human gene symbols, whatever the organism studied; row order is not kept.

Column: pone.0009976.s003.docx-0-Gen
Caption: (0.89) and the lack of putatively causal mutations wrongly discarded in the filtering process (**Table S2**)  Putative truncating variants discarded during the filtering process. A. Summary of the whole list of truncating variants (STOP_GAINED and ESSENTIAL_SPLICE_SITE) in some individuals after comparison to the control pool data. The original list has been filtered (Depth Score > 50) for simplicity, given that variants showing a Depth Score below the threshold are likely to be false positives. As evidenced in the table, none of the variants above the threshold has a high Global Depth value, which paired to the fair Depth Score means that in every case the variant allele was detected in a low proportion in relation to the respective reference allele. Additionally, this table shows that no putative candidate truncating variants were discarded during the filtering process, reassuring that filtering using Depth Score and Global Depth is a stringent but adequate filtering step. In conclusion, the low Global Depth and Depth Scores explain why these variants are likely to be false positive results and they were therefore excluded from the final candidate SNP list (Table 6). B. The list of truncating variants for sample 05_980. The other member of this family failed in the library preparation step, but we still performed the analysis of the variants. The most likely variant (in red) was ruled out through Sanger sequencing.(0.15 MB DOCX)  Click here for additional data file
Genes (24): RAET1E, CCDC170, IFT80, TAB2, ZBTB2, ADGB, ZBBX, PRKCI, STXBP5, SAMD5, GOLIM4, B3GALNT1, KPNA4, PPP1R14C, NMD3, MTHFD1L, WDR49, SHPRH, SMC4, SASH1, FBXO30, GPR160, SI, KATNA1
